Gene lists read by software from the paper's tables and supplementary files (Rummagene). Names were converted to human gene symbols, whatever the organism studied; row order is not kept.

Genes (78): PBX1 HIC1 KDM3A HOXD9 ARNT GTF2B FLI1 CIZ1 EGR3 PHB1 HOXA1 HOXB7 CREB1 MYC POU5F1 STAT3 GATA3 ZFX RELB SAFB2 ERG SNAI1 MYB ASCL1 SOX2 SALL4 HNF1A ETV4 PTBP1 SOX4 AR XRCC5 FOXP1 MITF PRPF4 FOXC2 SRF HNRNPK FUS PROX1 TP63 LIN28A MAF ZC3H8 FOXM1 GATA4 KLF5 RUNX2 LIN28B ARID1A NFATC3 PRRX1 SMAD5 ESR1 U2AF2 NFE2L2 TBX3 PTEN HIF1A NFYA RBM22 ATM NR2F2 MEF2D GATA2 EGR4 RBM39 RUNX1 TP53 FOXO1 SRSF9 NFKB1 TAL1 TFAP2C RELA TEAD4 BRD4 ZIC2
Column: 41598_2026_36388_MOESM2_ESM.xlsx-TF-KnockTF

Genes (184): EGR1 ETV4 E2F1 MZF1 ELF1 MEIS1 E2F4 INSM1 ZNF680 FEZF2 FOSL2 ZNF549 OTX2 ZNF610 ATOH7 ELF4 NR4A1 ZFP14 ZNF76 FOXE1 ZKSCAN5 ETS1 EGR4 IRF5 PBX2 JUND E2F6 KLF12 TFDP1 KLF5 ELK4 ZNF740 TBX5 TBX15 THAP1 PAX5 NR6A1 ELF3 HES5 HOXB13 NEUROD1 E2F2 EHF CEBPG MSC RFX7 TCF7L1 CEBPA TEF NFYB STAT1 TBX4 KLF4 STAT3 CTCF PATZ1 ZNF214 ZNF574 SP8 SIX1 LIN54 FERD3L ZNF684 TBX2 OSR2 IKZF1 KLF3 ZNF148 ZBTB26 ZBTB18 MEIS2 ZNF417 ZNF460 TWIST1 JUN SRY ZBTB11 ETS2 ERF KLF11 ESRRA NKX2-8 CEBPB NFIC TBX21 GFI1 ZNF708 TEAD1 FLI1 HEY1 CTCFL DMRTC2 SP9 ATF4 ELF2 ZNF135 KLF7 CEBPE ZBED4 TBX3 KLF15 SIX2 ZNF701 ZNF418 HES1 ESRRB HOXC12 MAZ ZNF530 KLF10 ZNF331 KLF16 KLF1 SPIC ZNF257 NFIX SP4 ESR2 REL YY2 ZNF189 MEF2C ETV1 ZNF213 TFAP2E ZNF281 HES2 KLF6 SP3 NFIB HEY2 ZIM3 RARA NR4A2 ZNF677 KLF14 NEUROG1 TFAP2B ETV2 NR5A1 ZNF454 PRDM9 ZNF175 FOXC1 ETV7 ZBTB24 TCFL5 KLF9 ZNF692 ZSCAN21 ETV3 NFATC4 KLF2 TBX20 SATB1 GABPA ZNF524 TBX18 FEV ZNF449 FOXD3 ZBTB32 MAFK SREBF1 SP2 ZKSCAN3 ZNF682 PLAG1 ZKSCAN1 BCL11A POU3F2 PLAGL2 TFAP2C BHLHE23 SPIB ZBTB7A EBF1 EOMES TBX1 TFAP2A NEUROG2 ZNF770 MGA ETV6
Column: 41598_2026_36388_MOESM2_ESM.xlsx-TF-JASPAR

Genes (286): TRIM24 PTBP1 SREBF2 YY2 NCOR2 KLF12 MYOD1 MED26 ZNF316 SCML2 ZSCAN22 TAL1 TCF12 RBPJ TBP CDK9 MED12 SMAD3 GABPA ZNF554 MAX EGR3 UBTF HSF1 HIRA CNOT3 CTNNB1 BRPF3 MYNN ZBTB42 PHF2 DPF2 GATA2 HIF1A USF2 GLIS2 KLF1 JARID2 HDGFL2 ZNF770 DDX5 CRTC2 KLF5 SRC IKZF1 BHLHE40 LYL1 RAD21 FLI1 NR2F1 CDK8 OLIG2 AFF1 NCOR1 ME3 CREBBP KDM2B TP53BP1 KLF15 ZNF143 ZNF189 OTX2 CEBPD BRD2 SOX6 NEUROD1 GLIS1 KLF11 YY1 HNF4A HNRNPC MYOG ZNF395 ZKSCAN1 SSU72 CHD8 RBM39 UPF1 SS18 ZNF140 STAT1 BRD9 SMAD4 CDKN1B SRSF3 CREB3L1 PRDM9 KLF3 KDM5B ATF1 SPI1 FOSL1 ZNF350 RAG2 SP5 MBTPS2 CHD2 SUPT5H ESR2 EGR1 NR3C1 EGR2 FUS XRCC4 MYCN ZBTB40 SETDB1 SP1 TAF15 ELL2 MAZ RELB RXRA SOX4 ELF1 SIRT6 ARNT GATA3 JUND POU5F1 CREM NCAPH2 CEBPB TEAD4 MYC BRCA1 AR ESRRA NFKB2 RING1 RUNX2 ZNF317 ZBTB48 HDAC2 SUMO2 ETV5 PBX3 BMI1 TRIM28 PTEN RNF2 FOXA1 NR2F2 KMT2C RUNX1 RBFOX2 SMARCC1 ZNF335 CENPA GATA1 NFYA TP63 E2F6 ZNF18 CTCF NKX2-1 EMSY MLLT1 ELF3 SRF PHF8 NR2F6 BACH1 FOXO1 BCL6 PRDM1 HMBOX1 CEBPA OGG1 KLF6 SAP30 FOXA2 HEXIM1 SMARCB1 SMAD1 E2F8 TCF7L2 SP3 ESR1 ORC2 ZNF121 JUN ZNF48 KLF9 PPARG NCOA1 SMARCA2 NEUROG2 MBD4 STAT2 ZNF366 HMGXB4 NFATC1 ZNF341 RELA STAG1 FOSL2 LDB1 ZNF467 KMT2A SP2 KLF16 RORC ZBTB7A MAFG HNRNPLL ERG SALL3 MBL2 SIX2 CHD7 TP53 TFAP2C KMT2B SUZ12 SMAD2 BMAL1 EP300 ARID2 E2F1 TCF7L1 MAFF NFATC3 PGR RBBP5 SOX2 ATF5 TAF1 GABPB1 KLF4 MAFK BRD4 EZH2 SMARCA4 ZBTB44 NFE2 FOXM1 SCRT1 CHD1 CTCFL CBFA2T3 EED FOS MBD3 ZC3H8 INTS11 E2F7 IRF4 ZNF778 RUNX1T1 CREB1 SIN3A STAT3 TFAP4 SSRP1 CXXC1 BRD1 ATF7 L3MBTL2 AFF4 SMC1A GATA4 KDM4A ZNF76 BRD3 XRN2 NELFE MYB SP4 BCL11A HNRNPK ZBTB14 ZBTB26 OSR2 REST HDAC1 DMC1 CBX3 ERCC6 ZNF83 SMC3 YAP1 TRPS1 ZNF449 ARID1B ETS1
Column: 41598_2026_36388_MOESM2_ESM.xlsx-TF-GTRD

Genes (137): TAF3 SS18L1 ZBTB7A BRD2 JADE3 TAF1 ASCL2 RAD21 MAFK PBXIP1 KAT6B GLIS1 KDM2B KMT2A HDAC1 ZNF316 INTS3 MEAF6 ETV3 RUVBL2 GATA1 BRPF3 BRD9 RELA PHF8 ZNF189 TAL1 SUPT5H TBP TRIM28 TRIM25 INTS12 KMT2B NELFA RAG2 EP300 FLI1 SP3 BRD4 GATA2 QSER1 ZNF600 ETV6 KAT6A PHIP MAFG STAG2 CTCF MNX1 ATF1 KDM5B REST NRL ASCL1 NCBP1 KLF4 EED HMBOX1 TP53BP1 HNRNPC GLIS2 RORC SUZ12 KLF3 DYRK1A NABP2 ZNF394 ZNF891 CNOT3 PBRM1 RNF2 BAHCC1 CREB1 BMI1 ARNT KDM1A DDX5 POLR2C ZBTB20 CDKN1B EZH2 ZNF692 CIC YY1 ZNF335 PROSER1 NANOG E2F1 BCOR KLF8 CDYL2 STAT1 SCRT1 BRD7 SMC1A EGR1 TET2 ZNF777 ESR1 JUN NR3C1 MAX HIF1A NELFE PHF2 MTOR CRTC2 MED1 KDM4A OSR2 RUNX1 FOXA2 MAFF SMAD3 ZBTB40 HNRNPLL CDK9 RBL1 SMARCC1 SPI1 MYOCD SUMO2 WDR5 ERG ZBTB14 EMSY SCRT2 STAG1 SMARCA4 NELFCD DZIP1 MYC AR WAS MYCN KLF11 MITF
Column: 41598_2026_36388_MOESM2_ESM.xlsx-TF-ChIP_Atlas

Paper: PMC12891730
